Paper: PMC10140166
Source: Rummagene, which extracts columns of genes from supplementary tables. Genes are given as human symbols even where the study used another organism, and not in the table's order.

Column: main.nxml--Common_name
Caption: Target Prediction (http://www.swisstargetprediction.ch/) (18). The top 10 predicted targets of 45 are presented in **Table 3**  Top 10 predicted targets of compound 45HASPINDYRK2BCHEACHEDYRK4DYRK1ANISCHDYRK3MAOAMAOB
Genes (10): DYRK4, HASPIN, MAOA, DYRK3, DYRK2, NISCH, MAOB, ACHE, BCHE, DYRK1A
